Paper: PMC9069588
Gene lists read by software from the paper's tables and supplementary files (Rummagene). Names were converted to human gene symbols, whatever the organism studied; row order is not kept.

Column: S2045796021000810sup001.docx-3-Supplementary_Table_4_Characteristics_of_the_associations_of_instrumental_variables_for_three_sleep-associated_traits_4
Caption: click here to view supplementary material
Genes (220): ADARB1, AGAP1, AJAP1, AKAIN1, AP2B1, ARB2A, ARHGAP10, ARHGAP15, ARID2, ASB3, ASB7, ASCC3, ASIC2, ATE1, ATP2B2, AUTS2, BANK1, BCL11A, BEGAIN, BICC1, BTBD9, BUD13, C20orf204, C4orf33, C6orf118, CA10, CADM2, CALN1, CAMK2D, CAPZA1, CCDC148, CCSER1, CDH8, CFAP61, CHCHD3, CNTN5, COG5, COPZ2, CPEB3, CSMD1, CSMD3, CTBP2, DAB1, DDI2, DENND1A, DGKG, DIAPH3, DLG2, DPYD, DRD2, DUSP29, EHMT2, EPHA5, ERC2, EXD3, EXOC4, FAM193A, FANCL, FBXL17, FBXL3, FEZF1, FIBCD1, FLRT2, FOXP1, FOXP2, FOXP4, FRK, FTO, GBE1, GLIS3, GNG7, GPC6, GPR61, GRM5, HDAC4, HMGA2, HNRNPD, HS6ST3, HSD17B12, HTR1F, IFT54, IGF2BP1, ILF3, IZUMO3, JHY, KCNB2, KDM4B, KHDRBS2, KIRREL3, KLHDC8B, KLHL1, KSR2, LCORL, LIN28B, LIN52, LRFN5, LRMDA, LRRTM4, LSAMP, MAD1L1, MAGI2, MAN1A2, MAP2, MAP2K1, MAT2B, MBOAT2, MDGA1, MEIS1, METTL16, MFSD1, MICB, MLF2, MMRN1, MON1B, MSI2, MSRA, MYO16, NCEH1, NDUFS3, NFATC3, NKAIN2, NLGN1, NMT1, NOCT, NOL4, NOL4L, NOVA1, PACRG, PCDH1, PCDH15, PCDH9, PCSK2, PDE1C, PDE2A, PDE4B, PDE8B, PHACTR1, PHF2, PIK3C2A, PITPNC1, PML, PNRC1, POU2F2, PPP2R2D, PPP3CA, PRICKLE4, PRKCB, PRKG2, PRR15L, PRR7, PTBP2, PTPRD, PURG, QSOX2, RAB6A, RABGAP1L, RASD1, RASGRF2, RASGRP1, RBFOX1, RBM6, RC3H2, RGS16, RGS7, RGS7BP, RHBDL3, ROBO2, RTN1, RUBCN, SACK1B, SDK1, SEMA3F, SEMA6D, SGCZ, SHB, SHISA6, SLC10A7, SLC12A5, SLC35B4, SLC36A4, SLC6A3, SLC8A1, SNX29, SOX5, SPOPL, ST18, STAU1, STIM2, SYT14, TANC2, TARS2, TCF12, TCF4, TEX14, TMEM108, TMEM170B, TMEM219, TMEM64, TNRC6B, TOX, TRIM35, TRPC6, TRPC7, TRPS1, TTC28, UBE2E2, UBE3B, UBR5, UNC5B, UNC5D, USP31, USP7, VAMP2, VWC2, WDR90, ZBTB16, ZCCHC2, ZFP91, ZNF365, ZNF784
